Paper: PMC6874669
Gene lists read by software from the paper's tables and supplementary files (Rummagene). Names were converted to human gene symbols, whatever the organism studied; row order is not kept.

Column: 41598_2019_53984_MOESM2_ESM.xlsx-Table_S1A-Table_S1A_Quantitation_of_proteins_from_six_cell_lines
Caption: proteins to be identified and quantified across the six cell lines (Supplementary Information Table **S1A**)  Supplementary Table S1
Genes (1558): AARS1, ABAT, ABCD1, ABCE1, ABCF1, ABHD10, ACAA2, ACACA, ACADVL, ACAT1, ACAT2, ACBD3, ACIN1, ACLY, ACO1, ACO2, ACOT2, ACOT9, ACOX1, ACOX3, ACP1, ACSF2, ACSL1, ACSL3, ACSL4, ACTB, ACTN1, ACTN4, ACTR1A, ACTR2, ACTR3, ACY1, ADAM9, ADAR, ADH5, ADIRF, ADK, ADNP, ADRM1, ADSS2, AFDN, AFG3L2, AGFG1, AGPS, AGR2, AGRN, AHCY, AHNAK, AHNAK2, AHSA1, AIFM1, AIMP2, AK1, AK2, AK3, AKAP12, AKR1A1, AKR1B1, ALB, ALCAM, ALDH16A1, ALDH18A1, ALDH1B1, ALDH2, ALDH3A2, ALDH4A1, ALDH5A1, ALDH6A1, ALDH7A1, ALDH9A1, ALDOA, ALDOC, ALOX15B, ALYREF, ANK3, ANKFY1, ANP32A, ANP32B, ANP32E, ANXA1, ANXA11, ANXA2, ANXA3, ANXA4, ANXA5, ANXA6, ANXA7, AP1B1, AP1G1, AP1M2, AP2A1, AP2A2, AP2B1, AP3B1, AP3D1, AP3S1, APEH, APEX1, API5, APMAP, APP, APRT, ARCN1, ARF3, ARF4, ARF6, ARFGAP1, ARFGEF1, ARFGEF3, ARFIP1, ARHGAP1, ARHGAP5, ARHGDIA, ARHGDIB, ARHGEF18, ARHGEF2, ARL1, ARL6IP5, ARMCX3, ARPC1A, ARPC1B, ARPC2, ARPC5, ASAP1, ASNS, ASPH, ASPSCR1, ASS1, ATIC, ATP1A1, ATP2A2, ATP2A3, ATP2B1, ATP2B4, ATP5F1A, ATP5F1B, ATP5F1C, ATP5MF, ATP5MK, ATP5PB, ATP5PD, ATP5PO, ATP6AP2, ATP6V0D1, ATP6V1A, ATP6V1B2, ATP6V1C1, ATP6V1H, ATXN10, AXL, B2M, BAG3, BAG6, BANF1, BASP1, BCAM, BCAP31, BCAT2, BCLAF1, BDH1, BDH2, BID, BLVRA, BLVRB, BPNT1, BRI3BP, BSG, BTF3, BTF3L4, BZW1, BZW2, C1QBP, CACYBP, CAD, CALD1, CALM1, CALML5, CALR, CALU, CAMK2D, CAMK2G, CAND1, CANX, CAP1, CAPG, CAPN1, CAPN2, CAPNS1, CAPS, CAPZA1, CAPZA2, CAPZB, CARS1, CAST, CAT, CAVIN1, CAVIN2, CBR1, CBR3, CBX1, CBX3, CC2D1A, CCAR2, CCDC47, CCDC6, CCN1, CCT2, CCT3, CCT4, CCT5, CCT6A, CCT7, CCT8, CD276, CD2BP2, CD44, CD55, CD59, CD81, CDC37, CDC42, CDC42EP4, CDH2, CDK5RAP3, CDKN2AIP, CDV3, CERT1, CFL1, CHCHD3, CHD4, CHMP4A, CHMP4B, CIAO1, CIRBP, CKAP4, CKAP5, CKB, CKMT1A, CLCA2, CLIC1, CLIC4, CLINT1, CLIP1, CLTC, CLU, CMPK1, CNBP, CNDP2, CNN2, CNN3, CNOT1, CNOT12, CNP, CNPY2, CNPY3, COA6, COG1, COG2, COL6A1, COMT, COPA, COPB1, COPB2, COPE, COPG1, COPG2, COPS3, COPS4, COPS5, CORO1B, CORO1C, COTL1, COX4I1, COX6B1, CPD, CPNE1, CPNE3, CPSF1, CPSF6, CPT1A, CPT2, CRABP2, CRAT, CRIP2, CRTAP, CS, CSDE1, CSE1L, CSPG4, CSRP1, CTH, CTNNA1, CTNNB1, CTNNBL1, CTNND1, CTPS1, CTSB, CTSC, CTSD, CTSZ, CTTN, CUL3, CUL4B, CYB5B, CYB5R1, CYB5R3, CYCS, CYFIP1, CYRIA, CYRIB, DAP3, DARS1, DAZAP1, DBN1, DBNL, DCBLD2, DCPH1, DCTN1, DCTN2, DCTPP1, DCXR, DDAH2, DDB1, DDOST, DDX1, DDX17, DDX19A, DDX21, DDX39A, DDX39B, DDX3X, DDX42, DDX5, DDX6, DDX60, DEK, DERA, DHCR24, DHCR7, DHPS, DHRS2, DHRS7, DHX15, DHX29, DHX36, DHX9, DIABLO, DIAPH1, DKC1, DLAT, DLD, DLG1, DLST, DNAJA2, DNAJB1, DNAJC10, DNAJC13, DNAJC5, DNAJC9, DNM1L, DNM2, DNMT1, DNPEP, DNPH1, DPP3, DPP7, DPYSL2, DPYSL3, DRG1, DRG2, DSP, DST, DSTN, DTD1, DUSP3, DYNC1H1, DYNC1I2, DYNC1LI1, DYNC1LI2, DYSF, ECH1, ECHS1, ECI2, ECPAS, EDC4, EEA1, EEF1A1, EEF1A2, EEF1B2, EEF1D, EEF1G, EEF2, EFHD2, EFTUD2, EGFR, EHD1, EHD2, EHD4, EIF2AK2, EIF2B4, EIF2S1, EIF2S2, EIF2S3, EIF3A, EIF3B, EIF3C, EIF3D, EIF3E, EIF3F, EIF3G, EIF3I, EIF3L, EIF3M, EIF4A1, EIF4A3, EIF4G1, EIF4G2, EIF4H, EIF5A, EIF5B, EIF6, ELAPOR1, ELAVL1, EMC1, EMC2, EMC3, EMD, EML2, ENO1, ENO2, ENSA, EPB41L5, EPCAM, EPHA2, EPHB2, EPHX1, EPPK1, EPRS1, EPS15L1, EPS8L2, ERAP2, ERBB2, ERBIN, ERGIC1, ERGIC3, ERH, ERLIN2, ERMP1, ERO1A, ERP29, ERP44, ESD, ESRP1, ESRP2, ESYT1, ETF1, ETFA, ETFB, EVPL, EWSR1, EZR, F3, FABP5, FAF2, FAH, FAHD1, FAM114A1, FAM120A, FARSB, FASN, FBLN2, FBP1, FDXR, FEN1, FH, FHL1, FHOD1, FIP1L1, FIS1, FKBP3, FKBP4, FKBP5, FLII, FLNA, FLNB, FLNC, FLOT1, FLOT2, FMNL1, FNBP1, FNTA, FOXA1, FSCN1, FSTL1, FTO, FTSJ3, FUBP1, FUBP3, FUS, FUT8, FXR1, FYCO1, G3BP1, G6PD, GAA, GALE, GALK1, GALNT7, GAN, GANAB, GAPDH, GAPVD1, GART, GATA3, GATD3, GBF1, GCN1, GDI1, GDI2, GET3, GFPT1, GGH, GIPC1, GLA, GLB1, GLG1, GLO1, GLRX, GLRX5, GLS, GLUD1, GMFB, GMPS, GNA11, GNAI2, GNAI3, GNB1, GNB2, GNE, GNL2, GNL3, GNPNAT1, GOLGA2, GOLGB1, GORASP2, GOT1, GOT2, GPD1L, GPD2, GPHRA, GPI, GPS1, GPX1, GRB2, GRB7, GRHPR, GRIPAP1, GRN, GSDMD, GSDME, GSN, GSPT1, GSR, GSS, GSTM3, GSTO1, GSTP1, GTF2I, GTF3C4, GTPBP4, GUSB, GYS1, H1-10, H1-2, H1-5, H2AC18, H2BC3, H3-3A, H4C1, HACL2, HADH, HADHA, HADHB, HARS1, HAT1, HDGF, HDLBP, HEATR1, HEATR6, HEBP1, HEBP2, HERC4, HEXA, HEXB, HIBADH, HIBCH, HID1, HINT2, HIP1R, HK1, HK2, HKDC1, HLA-A, HLA-B, HM13, HMGA1, HMGB1, HMGB3, HMGCS2, HNRNPA0, HNRNPA1, HNRNPA2B1, HNRNPA3, HNRNPAB, HNRNPC, HNRNPD, HNRNPDL, HNRNPF, HNRNPH1, HNRNPH3, HNRNPK, HNRNPL, HNRNPM, HNRNPR, HNRNPU, HNRNPUL1, HNRNPUL2, HOOK1, HOOK3, HP1BP3, HPCAL1, HPRT1, HSD17B10, HSD17B12, HSD17B4, HSP90AA1, HSP90AB1, HSP90B1, HSPA1A, HSPA4, HSPA4L, HSPA5, HSPA8, HSPA9, HSPB1, HSPD1, HSPE1, HSPH1, HTATSF1, HTT, HUWE1, HYI, HYOU1, IARS1, IARS2, ICAM1, IDE, IDH1, IDH2, IDH3A, IDH3G, IDI1, IFI16, IFIT1, IFIT3, IFIT5, IGBP1, IGF2BP2, IGF2BP3, IGF2R, IGFBP2, ILF2, ILF3, IMMT, IMPDH2, INF2, INPP4B, INTS3, IPO4, IPO5, IPO7, IPO9, IQGAP1, IRF2BP2, IRF2BPL, IRGQ, ISG15, ISOC2, ISYNA1, ITGA2, ITGA3, ITGA6, ITGB1, ITGB4, ITPR3, JPT1, JUP, KARS1, KHDRBS1, KHSRP, KIF5B, KLC2, KPNA1, KPNA2, KPNA3, KPNA4, KPNA6, KPNB1, KTN1, KYNU, L2HGDH, LAMB1, LAMB3, LAMC1, LAMP1, LAMP2, LAMTOR2, LAP3, LARS1, LASP1, LCP1, LDHA, LDHB, LDLR, LETM1, LGALS1, LGALS3, LGALS3BP, LGALS8, LIG1, LIG3, LIMA1, LIMCH1, LLGL2, LMNA, LMNB1, LMNB2, LMO7, LNPEP, LONP1, LPCAT1, LPP, LRATD2, LRBA, LRP1, LRPAP1, LRPPRC, LRRC1, LRRC20, LRRC47, LRRC59, LRRFIP1, LSM2, LSM6, LSR, LSS, LTA4H, LUC7L2, LUC7L3, MACF1, MACROH2A1, MAGED2, MANBA, MAP1A, MAP1B, MAP2K1, MAP4, MAPK1, MAPRE1, MAPT, MARCKS, MARCKSL1, MATR3, MAVS, MBOAT7, MCAM, MCCC1, MCCC2, MCM2, MCM3, MCM6, MCM7, MCTS1, MDH1, MDH2, MECP2, METAP2, MGST3, MIA2, MIA3, MIF, MLEC, MLPH, MME, MMP1, MMS19, MOGS, MPRIP, MPST, MRC2, MRPS27, MRPS31, MSH2, MSH6, MSN, MT-CO2, MTA2, MTCH2, MTDH, MTHFD1, MUC1, MUC5AC, MUC5B, MVP, MX1, MYBBP1A, MYH10, MYH14, MYH9, MYL12B, MYL6, MYLK, MYO18A, MYO1B, MYO1C, MYO1D, MYO5B, MYO6, MYOF, NAA25, NACA, NAE1, NAGA, NAGK, NAMPT, NANS, NAP1L1, NAP1L4, NAPA, NAPRT, NARS1, NASP, NAT10, NAXE, NCAPD2, NCAPG, NCBP1, NCEH1, NCKAP1, NDUFA5, NDUFB10, NDUFS1, NDUFS8, NDUFV1, NDUFV2, NEDD4L, NEFL, NES, NFKB2, NHERF1, NHLRC2, NHP2, NIBAN1, NIBAN2, NIT2, NME1, NME2, NMT1, NNMT, NOC3L, NOL10, NOL3, NOLC1, NOMO1, NONO, NOP2, NOP56, NOP58, NPEPL1, NPEPPS, NPLOC4, NPM1, NQO1, NRDC, NSF, NSFL1C, NSUN2, NT5C2, NT5DC1, NT5E, NUCB2, NUCKS1, NUCLEOLIN, NUDC, NUDCD1, NUMA1, NUP155, NUP205, NUP88, NUP93, NVL, NXN, OAS2, OAS3, OAT, OCIAD2, OGDH, OGFR, OLA1, OPA1, OPLAH, OPTN, OTUB1, OXCT1, OXSR1, P3H1, P4HA1, P4HB, PA2G4, PABPC1, PABPC4, PACSIN2, PADI2, PAFAH1B2, PAICS, PAIP1, PAK2, PALLD, PALM2AKAP2, PARK7, PARP1, PARP14, PARP4, PAWR, PAXX, PBDC1, PC, PCBP1, PCBP2, PCCA, PCCB, PCK2, PCMT1, PCNA, PCSK1N, PCYOX1, PDAP1, PDCD11, PDCD4, PDCD5, PDCD6, PDCD6IP, PDE1C, PDHB, PDHX, PDIA3, PDIA4, PDIA6, PDLIM1, PDLIM5, PDS5A, PDS5B, PDXDC1, PDXK, PEA15, PEBP1, PEG10, PELP1, PEX11B, PFAS, PFDN4, PFDN5, PFKL, PFKM, PFKP, PFN1, PFN2, PGAM1, PGD, PGK1, PGLS, PGM1, PGM2, PGM3, PGRMC1, PGRMC2, PHB1, PHB2, PHF5A, PHGDH, PICALM, PITPNA, PKM, PKP3, PLAA, PLAT, PLAUR, PLBD2, PLCB3, PLEC, PLEKHO2, PLIN3, PLOD1, PLOD2, PLOD3, PLS3, PLXNB2, PML, PMPCB, PNP, PNPO, PODXL, POLR1C, POR, PPA1, PPA2, PPCS, PPFIA1, PPFIBP2, PPIA, PPIB, PPIF, PPL, PPM1G, PPME1, PPP1CA, PPP1R12A, PPP1R7, PPP2CA, PPP2R1A, PPP2R1B, PPP2R2A, PPP2R5A, PPP2R5E, PPP6R3, PRDX1, PRDX2, PRDX3, PRDX4, PRDX5, PRDX6, PREP, PREX1, PRKACA, PRKAR2A, PRKCSH, PRKDC, PRMT1, PRMT5, PRMT6, PRPF19, PRPF3, PRPF4, PRPF6, PRPF8, PRRC2C, PSAP, PSAT1, PSMA1, PSMA2, PSMA4, PSMA5, PSMA6, PSMA7, PSMB1, PSMB3, PSMB4, PSMB5, PSMB6, PSMC1, PSMC2, PSMC3, PSMC4, PSMC5, PSMC6, PSMD1, PSMD11, PSMD12, PSMD13, PSMD2, PSMD3, PSMD4, PSMD5, PSMD6, PSME1, PSME2, PSME3, PSPC1, PTBP1, PTGES3, PTK2, PTMA, PTPN1, PTPN11, PTRH2, PUF60, PURB, PXDN, PXN, PYCARD, PYCR1, PYGB, PYGL, PYM1, QPRT, RAB10, RAB11B, RAB11FIP5, RAB14, RAB1B, RAB21, RAB2A, RAB34, RAB3D, RAB3GAP1, RAB5C, RAB7A, RABGGTA, RABL6, RACK1, RAD21, RAD23A, RAD23B, RAD50, RAI14, RALY, RAN, RANBP2, RANGAP1, RAP1B, RAP1GDS1, RARS1, RBBP4, RBM10, RBM25, RBM39, RBM4, RBMX, RBMXL1, RCC1, RCC2, RCN1, RCN2, RDX, RECQL, REEP5, RELA, RFC2, RFTN1, RGS10, RHOC, RHOG, RHOT2, RIC8A, RIDA, RIGI, RNASET2, RNF213, RNF214, RNH1, RNPEP, ROCK2, RPA1, RPAP3, RPL10, RPL10A, RPL12, RPL13, RPL14, RPL15, RPL17, RPL18, RPL21, RPL22, RPL23, RPL3, RPL30, RPL31, RPL38, RPL4, RPL5, RPL6, RPL7, RPL7A, RPL8, RPL9, RPLP0, RPLP1, RPLP2, RPN1, RPN2, RPRD1B, RPS12, RPS13, RPS14, RPS16, RPS17, RPS18, RPS2, RPS20, RPS25, RPS27A, RPS3, RPS3A, RPS4X, RPS5, RPS7, RPS8, RPS9, RPSA, RRAS, RRBP1, RRM1, RRP12, RRP1B, RSL1D1, RTCB, RTN4, RTRAF, RUFY1, RUVBL1, RUVBL2, S100A10, S100A11, S100A13, S100A14, S100A16, SACK1H, SAMD9, SAMHD1, SAMM50, SAR1A, SART1, SART3, SBDS, SCAMP3, SCARB2, SCFD1, SCP2, SCRN1, SDHA, SDR39U1, SDSL, SEC11A, SEC13, SEC16A, SEC22B, SEC23A, SEC23B, SEC24A, SEC24B, SEC24C, SEC31A, SEC61A1, SEC63, SEL1L, SELENBP1, SEPTIN11, SEPTIN7, SEPTIN9, SERBP1, SERPINB1, SERPINB6, SERPINH1, SET, SF1, SF3A1, SF3A3, SF3B1, SF3B2, SF3B3, SFN, SFPQ, SFXN1, SFXN3, SGTA, SH3BGRL, SH3GLB2, SH3KBP1, SHMT1, SHMT2, SHTN1, SKIC8, SLAIN2, SLC12A2, SLC16A3, SLC1A4, SLC1A5, SLC25A1, SLC25A11, SLC25A13, SLC25A24, SLC25A3, SLC25A5, SLC25A6, SLC27A3, SLC2A1, SLC3A2, SLC4A2, SLC7A5, SMARCA5, SMARCC2, SMC2, SMC3, SMS, SNCG, SND1, SNRNP200, SNRPA1, SNRPB, SNRPD1, SNRPD2, SNRPD3, SNX1, SNX2, SNX3, SNX6, SOD1, SOD2, SON, SORD, SPAG9, SPANXB1, SPARC, SPR, SPTAN1, SPTBN1, SPTBN2, SPTLC2, SQOR, SQSTM1, SRM, SRP14, SRP19, SRP54, SRP68, SRP72, SRPRA, SRPRB, SRR, SRRM2, SRSF1, SRSF2, SRSF6, SRSF7, SSB, SSBP1, SSRP1, ST13, STARD10, STAT1, STAT3, STIP1, STK10, STK24, STMN1, STOM, STOML2, STRAP, STS, STT3A, SUCLG2, SUGT1, SULT1A1, SUPT16H, SUPT6H, SVIL, SYAP1, SYNCRIP, TACO1, TACSTD2, TAF15, TAGLN2, TALDO1, TANC2, TARDBP, TARS1, TBC1D2, TBCA, TBCB, TBCD, TBL1XR1, TBL3, TCEA1, TCOF1, TCP1, TECR, TES, TFG, TFRC, TGM2, TGOLN2, THBS1, THOP1, THRAP3, TIMM44, TJP1, TJP2, TKFC, TKT, TLN1, TLN2, TM9SF2, TMED10, TMED9, TMEM205, TMEM33, TMEM43, TMOD1, TMOD3, TMPO, TNC, TNPO1, TNS3, TOM1, TOMM34, TOMM70, TOP1, TOP2A, TOP2B, TOR1AIP1, TOR1AIP2, TP53BP1, TPD52, TPD52L2, TPI1, TPM1, TPM3, TPM4, TPP1, TPP2, TPR, TRA2B, TRAP1, TRIM16, TRIM25, TRIM28, TRIM47, TRIP10, TRIP11, TRIP12, TRIP6, TRPM4, TRPS1, TSLIG3A, TSN, TSNAX, TSPYL5, TTC1, TTLL12, TUBA1A, TUBA1B, TUBA1C, TUBA3C, TUBA4A, TUBB, TUBB2A, TUBB3, TUBB4A, TUBB4B, TUBB6, TUBG1, TUFM, TWF2, TXLNA, TXN, TXNDC5, TXNL1, TXNRD1, TYMP, U2AF2, U2SURP, UAP1, UAP1L1, UBA1, UBA2, UBA3, UBA6, UBAP2L, UBE2I, UBE2K, UBE2L3, UBE2M, UBE2N, UBQLN1, UBQLN2, UBR1, UBR4, UBR7, UBXN1, UBXN4, UBXN7, UCHL1, UCHL3, UFL1, UFM1, UGDH, UGGT1, UGP2, UNC13D, UNC45A, UPF1, UQCRC1, UQCRC2, USO1, USP14, USP5, USP7, USP9X, UTP14A, UTRN, VAMP3, VAPA, VAPB, VARS1, VASP, VAT1, VAV2, VBP1, VCL, VCP, VDAC1, VDAC2, VDAC3, VIM, VIPAS39, VKORC1L1, VPS13C, VPS26A, VPS28, VPS35, WARS1, WDR1, WDR3, WDR36, WFS1, XPO1, XPO5, XPO7, XPOT, XRCC5, XRCC6, YARS1, YBX1, YBX3, YES1, YWHAB, YWHAE, YWHAG, YWHAH, YWHAQ, YWHAZ, ZC3H11A, ZC3HAV1, ZFR, ZMPSTE24, ZNF185, ZYX

Column: 41598_2019_53984_MOESM2_ESM.xlsx-Table_S1B-Table_S1B_Quantitation_of_proteins_which_had_significantly_differential_expressions_p_0_05
Caption: proteins to be identified and quantified across the six cell lines (Supplementary Information Table **S1A**)  Supplementary Table S1
Genes (1087): AARS1, ABAT, ABCD1, ABCE1, ABHD10, ACAA2, ACADVL, ACAT1, ACAT2, ACBD3, ACIN1, ACO1, ACO2, ACOT2, ACOT9, ACOX1, ACOX3, ACSF2, ACSL1, ACSL3, ACTB, ACTN1, ACTN4, ACY1, ADAM9, ADAR, ADH5, ADIRF, ADK, ADNP, ADRM1, ADSS2, AFDN, AGFG1, AGPS, AGR2, AGRN, AHNAK, AHNAK2, AHSA1, AIMP2, AK1, AKAP12, AKR1A1, AKR1B1, ALDH16A1, ALDH1B1, ALDH2, ALDH3A2, ALDH4A1, ALDH5A1, ALDH6A1, ALDOA, ALOX15B, ALYREF, ANK3, ANKFY1, ANP32A, ANP32B, ANP32E, ANXA1, ANXA11, ANXA2, ANXA3, AP1B1, AP1M2, AP2A1, AP2A2, AP3B1, AP3S1, APEH, APEX1, API5, APMAP, APRT, ARF6, ARFGAP1, ARFGEF1, ARFGEF3, ARHGAP1, ARHGAP5, ARHGDIB, ARHGEF18, ARHGEF2, ARL1, ARL6IP5, ARMCX3, ARPC2, ARPC5, ASAP1, ASPH, ASPSCR1, ASS1, ATIC, ATP1A1, ATP2A2, ATP2A3, ATP2B1, ATP5F1A, ATP5F1B, ATP5PO, ATP6AP2, ATP6V0D1, ATP6V1A, ATP6V1H, AXL, B2M, BAG3, BASP1, BCAM, BCAT2, BCLAF1, BDH1, BDH2, BID, BLVRA, BLVRB, BPNT1, BRI3BP, BSG, BTF3, BZW1, BZW2, C1QBP, CAD, CALD1, CALML5, CALU, CAMK2D, CAMK2G, CAPG, CAPN1, CAPN2, CAPNS1, CAPS, CAPZA1, CAPZA2, CARS1, CAST, CAT, CAVIN1, CAVIN2, CBR1, CBX1, CBX3, CC2D1A, CCDC47, CCDC6, CCN1, CCT2, CCT4, CCT6A, CCT8, CD276, CD2BP2, CD44, CD59, CD81, CDC37, CDC42EP4, CDH2, CDK5RAP3, CERT1, CFL1, CHD4, CHMP4A, CIAO1, CIRBP, CKAP4, CKB, CKMT1A, CLCA2, CLIC4, CLINT1, CLIP1, CLTC, CLU, CMPK1, CNBP, CNDP2, CNN3, CNOT12, CNP, CNPY2, CNPY3, COA6, COG1, COL6A1, COMT, COPB1, COPB2, COPS3, COPS5, COTL1, COX6B1, CPD, CPNE1, CPNE3, CPSF1, CPSF6, CPT1A, CPT2, CRABP2, CRAT, CRIP2, CRTAP, CSDE1, CSE1L, CSPG4, CSRP1, CTH, CTNNA1, CTNNB1, CTNND1, CTSB, CTSC, CTSD, CTSZ, CTTN, CUL3, CUL4B, CYB5R3, CYRIA, CYRIB, DBN1, DBNL, DCBLD2, DCPH1, DCTPP1, DCXR, DDAH2, DDX1, DDX17, DDX19A, DDX39A, DDX39B, DDX42, DDX6, DDX60, DERA, DHCR24, DHCR7, DHPS, DHRS2, DHRS7, DHX15, DHX36, DIAPH1, DKC1, DLAT, DLST, DNAJC10, DNAJC13, DNM1L, DNMT1, DNPEP, DNPH1, DPP3, DPP7, DPYSL2, DPYSL3, DRG1, DRG2, DSP, DST, DSTN, DTD1, DUSP3, DYNC1I2, DYSF, ECI2, ECPAS, EEA1, EEF1A1, EEF1A2, EEF1D, EEF2, EFHD2, EHD1, EHD2, EIF2AK2, EIF2B4, EIF2S3, EIF3A, EIF3C, EIF3E, EIF4A1, EIF4A3, EIF4H, EIF5A, ELAPOR1, ELAVL1, EMC1, EMC3, EMD, EML2, ENO1, ENO2, EPB41L5, EPCAM, EPHA2, EPHB2, EPHX1, EPPK1, EPS8L2, ERAP2, ERBB2, ERBIN, ERGIC3, ERH, ERLIN2, ERMP1, ERP29, ERP44, ESRP1, ESRP2, ETFB, EVPL, EWSR1, EZR, F3, FABP5, FAF2, FAH, FAHD1, FAM114A1, FAM120A, FARSB, FASN, FBLN2, FBP1, FDXR, FEN1, FHL1, FHOD1, FIS1, FKBP4, FKBP5, FLII, FLNA, FLNB, FLNC, FLOT2, FMNL1, FNBP1, FOXA1, FSCN1, FTO, FUBP1, FUBP3, FUS, FXR1, FYCO1, G3BP1, G6PD, GAA, GALE, GALNT7, GAN, GAPDH, GAPVD1, GART, GATA3, GATD3, GCN1, GDI1, GDI2, GET3, GGH, GIPC1, GLA, GLB1, GLG1, GLO1, GLRX, GLS, GLUD1, GMFB, GNA11, GNE, GNL2, GNL3, GNPNAT1, GOLGB1, GOT2, GPD1L, GPD2, GPHRA, GPI, GPX1, GRB2, GRB7, GRIPAP1, GRN, GSDMD, GSN, GSPT1, GSR, GSS, GSTM3, GSTO1, GSTP1, GTF2I, GTF3C4, GTPBP4, GUSB, GYS1, H1-10, H1-5, H2BC3, HACL2, HADH, HADHA, HAT1, HDGF, HDLBP, HEATR1, HEATR6, HEBP1, HERC4, HEXA, HEXB, HIBADH, HIBCH, HID1, HK1, HK2, HKDC1, HLA-A, HLA-B, HMGA1, HMGB1, HMGB3, HMGCS2, HNRNPC, HNRNPDL, HNRNPF, HNRNPM, HNRNPR, HNRNPU, HOOK1, HOOK3, HP1BP3, HPCAL1, HPRT1, HSD17B10, HSD17B12, HSD17B4, HSP90AA1, HSP90AB1, HSP90B1, HSPA1A, HSPA4, HSPA4L, HSPA8, HSPB1, HSPD1, HTATSF1, HUWE1, HYOU1, IARS1, ICAM1, IDE, IDH1, IDH2, IDH3A, IDI1, IFI16, IFIT1, IFIT3, IFIT5, IGF2BP2, IGF2R, IGFBP2, ILF3, IMMT, IMPDH2, INF2, INPP4B, INTS3, IPO4, IPO5, IPO7, IPO9, IQGAP1, IRF2BP2, IRF2BPL, ISG15, ISOC2, ISYNA1, ITGA2, ITGA3, ITGA6, ITGB1, ITGB4, JPT1, JUP, KARS1, KHSRP, KIF5B, KLC2, KPNA1, KPNA3, KPNA4, KPNA6, KPNB1, KTN1, KYNU, L2HGDH, LAMB1, LAMB3, LAMP2, LAMTOR2, LAP3, LARS1, LCP1, LDHA, LDHB, LGALS1, LGALS3, LGALS3BP, LIG1, LIMA1, LIMCH1, LLGL2, LMNA, LMNB2, LMO7, LNPEP, LPCAT1, LPP, LRATD2, LRBA, LRP1, LRPAP1, LRRC1, LRRC20, LRRC47, LRRC59, LRRFIP1, LSR, LSS, LTA4H, LUC7L2, LUC7L3, MACF1, MANBA, MAP1A, MAP1B, MAP4, MAPRE1, MAPT, MARCKS, MARCKSL1, MAVS, MBOAT7, MCAM, MCCC1, MCCC2, MCM2, MCM3, MCM6, MCTS1, MDH2, METAP2, MIF, MLEC, MLPH, MME, MMP1, MOGS, MPRIP, MPST, MRC2, MSH2, MSN, MT-CO2, MTCH2, MUC1, MUC5AC, MUC5B, MVP, MX1, MYBBP1A, MYH10, MYH14, MYH9, MYL6, MYLK, MYO18A, MYO1B, MYO1D, MYO5B, MYO6, MYOF, NAA25, NACA, NAE1, NAGA, NAGK, NAMPT, NAP1L1, NAPA, NAPRT, NASP, NAT10, NCAPG, NCBP1, NCEH1, NCKAP1, NDUFB10, NDUFS1, NDUFV2, NEDD4L, NEFL, NES, NFKB2, NHERF1, NHP2, NIBAN1, NIBAN2, NIT2, NME2, NNMT, NOC3L, NOL10, NONO, NPEPL1, NPEPPS, NPLOC4, NPM1, NQO1, NRDC, NSFL1C, NSUN2, NT5C2, NT5E, NUCB2, NUCKS1, NUDC, NUDCD1, NUMA1, NUP88, NUP93, NVL, NXN, OAS2, OAS3, OAT, OGDH, OGFR, OPA1, OPTN, OTUB1, OXCT1, P3H1, P4HB, PABPC1, PABPC4, PACSIN2, PAFAH1B2, PAIP1, PAK2, PALLD, PARP14, PARP4, PAXX, PBDC1, PC, PCBP1, PCCA, PCCB, PCK2, PCMT1, PCSK1N, PCYOX1, PDAP1, PDCD11, PDCD4, PDCD5, PDE1C, PDHB, PDHX, PDLIM1, PDLIM5, PDS5A, PDS5B, PDXDC1, PEA15, PEBP1, PEG10, PELP1, PEX11B, PFKL, PFKM, PFKP, PFN1, PFN2, PGD, PGK1, PGLS, PGM1, PGM3, PGRMC1, PGRMC2, PHB1, PHF5A, PHGDH, PITPNA, PKM, PKP3, PLAA, PLAT, PLAUR, PLBD2, PLEC, PLEKHO2, PLIN3, PLOD1, PLOD2, PLS3, PLXNB2, PML, PMPCB, PNP, PNPO, PODXL, POLR1C, POR, PPA1, PPA2, PPCS, PPFIA1, PPFIBP2, PPIA, PPIB, PPIF, PPL, PPM1G, PPP1R12A, PPP1R7, PPP2R1B, PPP2R5A, PPP2R5E, PPP6R3, PRDX2, PRDX3, PRDX4, PREX1, PRKACA, PRKCSH, PRKDC, PRMT5, PRMT6, PRPF19, PRPF6, PRPF8, PRRC2C, PSAP, PSAT1, PSMA1, PSMA2, PSMA6, PSMB3, PSMC1, PSMC4, PSMD2, PSMD5, PSME1, PSME3, PTGES3, PTK2, PTMA, PTPN11, PUF60, PURB, PXDN, PXN, PYCARD, PYCR1, PYGB, PYGL, PYM1, QPRT, RAB11FIP5, RAB14, RAB1B, RAB2A, RAB3D, RAB7A, RABGGTA, RABL6, RAD21, RAD23A, RAI14, RAN, RANBP2, RANGAP1, RAP1B, RAP1GDS1, RARS1, RBBP4, RBM10, RBM39, RBM4, RBMXL1, RCC1, RCN1, RCN2, RDX, RECQL, RELA, RFC2, RFTN1, RGS10, RHOC, RHOG, RHOT2, RIC8A, RIDA, RIGI, RNASET2, RNF213, RNH1, RNPEP, ROCK2, RPAP3, RPL10, RPL12, RPL14, RPL15, RPL17, RPL23, RPL3, RPL30, RPL4, RPL6, RPL7, RPL7A, RPLP1, RPN1, RPN2, RPS2, RPS25, RPS27A, RPS4X, RRAS, RRBP1, RRM1, RRP12, RRP1B, RSL1D1, RTCB, RTN4, RUVBL1, RUVBL2, S100A10, S100A11, S100A14, S100A16, SACK1H, SAMM50, SART1, SART3, SBDS, SCAMP3, SCARB2, SCP2, SCRN1, SDHA, SDR39U1, SDSL, SEC16A, SEC23A, SEC61A1, SEC63, SELENBP1, SEPTIN11, SEPTIN7, SERPINB1, SERPINB6, SF3B1, SF3B2, SF3B3, SFN, SFPQ, SGTA, SH3BGRL, SH3GLB2, SH3KBP1, SHMT1, SHMT2, SHTN1, SLAIN2, SLC12A2, SLC16A3, SLC1A4, SLC25A11, SLC25A13, SLC25A24, SLC27A3, SLC3A2, SLC4A2, SMARCA5, SMARCC2, SMC2, SMC3, SMS, SNCG, SND1, SNRNP200, SNRPB, SNRPD1, SNRPD3, SNX2, SNX3, SNX6, SOD1, SOD2, SORD, SPAG9, SPANXB1, SPARC, SPR, SPTAN1, SPTBN1, SPTBN2, SPTLC2, SQOR, SQSTM1, SRM, SRP14, SRP19, SRP72, SRR, SRSF6, SSBP1, SSRP1, ST13, STARD10, STAT1, STAT3, STIP1, STK10, STMN1, STOM, STRAP, STS, SUPT16H, SUPT6H, SVIL, SYAP1, SYNCRIP, TACO1, TACSTD2, TAF15, TAGLN2, TALDO1, TANC2, TARDBP, TARS1, TBC1D2, TBCD, TBL1XR1, TCOF1, TCP1, TECR, TFG, TFRC, TGM2, THBS1, TIMM44, TJP2, TKFC, TLN1, TLN2, TM9SF2, TMED10, TMED9, TMEM205, TMEM33, TMOD1, TNC, TNS3, TOM1, TOMM34, TOMM70, TOP1, TOP2B, TOR1AIP2, TP53BP1, TPD52L2, TPI1, TPM4, TPP1, TPP2, TRA2B, TRIM16, TRIM28, TRIM47, TRIP10, TRIP11, TRIP12, TRIP6, TRPM4, TRPS1, TSLIG3A, TSN, TSNAX, TSPYL5, TTC1, TTLL12, TUBA1A, TUBA1B, TUBA1C, TUBA3C, TUBA4A, TUBB, TUBB3, TUBB4B, TUBB6, TUFM, TWF2, TXLNA, TXN, TXNDC5, TXNL1, TXNRD1, TYMP, UAP1, UAP1L1, UBA1, UBA3, UBAP2L, UBE2L3, UBQLN1, UBR1, UBR4, UBR7, UBXN4, UCHL1, UCHL3, UFL1, UGDH, UGGT1, UNC13D, UNC45A, UPF1, UQCRC2, USO1, USP5, USP7, UTP14A, UTRN, VAMP3, VASP, VAT1, VAV2, VCL, VCP, VIM, VIPAS39, VKORC1L1, VPS13C, VPS26A, VPS28, VPS35, WDR1, WDR3, WDR36, WFS1, XPO1, XPO7, XPOT, XRCC6, YARS1, YBX3, YES1, YWHAB, YWHAG, YWHAH, YWHAQ, YWHAZ, ZC3H11A, ZMPSTE24, ZNF185, ZYX

Column: 41598_2019_53984_MOESM3_ESM.xlsx-Table_S2A-Unnamed_3
Caption: Most proteins exhibited the same regulation trend as their transcription changes (Supplementary Information Table **S2**)  Supplementary Table S2
Genes (88): ADH5, AGRN, APRT, ARFGAP1, ARHGAP5, ASPSCR1, ASS1, BDH2, BLVRA, BPNT1, CERT1, CIRBP, CLINT1, CLTC, CNP, COPS5, CPNE3, CTSD, CYRIA, DDX60, EIF4H, EPHB2, EPPK1, EWSR1, F3, FBP1, FHL1, FLNA, FSCN1, FUBP1, GALE, GET3, GLG1, GNE, GYS1, HEATR1, HSPB1, HUWE1, ILF3, ITGB4, KARS1, KLC2, LAP3, LCP1, LIMA1, LPCAT1, METAP2, MSN, MVP, MX1, MYH14, MYO1B, MYO1D, NASP, NIBAN1, NNMT, NOC3L, OPTN, PDCD11, PGLS, PHGDH, PLAUR, PRPF19, PRPF6, PXDN, PYGB, RAD21, RCN2, RPLP1, RPS25, SERPINB6, SMARCC2, SNCG, SPTLC2, SYAP1, TACSTD2, TARS1, TGM2, TKFC, TRIP10, TSN, TUBA1C, TUBA4A, TUBB, TUBB4B, UBAP2L, VIM, WFS1

Column: 41598_2019_53984_MOESM3_ESM.xlsx-Table_S2B-Unnamed_3
Caption: Most proteins exhibited the same regulation trend as their transcription changes (Supplementary Information Table **S2**)  Supplementary Table S2
Genes (301): ABAT, ABCE1, ACAT1, ACO2, ACOX1, ACSL1, ACTN1, ADAR, AFDN, AGR2, AKR1A1, AKR1B1, ALDH2, ALDH4A1, ALDH6A1, ALDOA, ALOX15B, ANP32E, ANXA1, AP1M2, APEH, ARF6, ARHGDIB, ARHGEF2, ARL1, ARL6IP5, ARMCX3, ASPSCR1, ATIC, ATP2B1, ATP5F1B, ATP6AP2, AXL, BCAM, BDH2, BLVRA, BLVRB, BZW1, CALML5, CALU, CAMK2G, CAPG, CAPN1, CAPN2, CAPS, CAT, CAVIN2, CBX3, CCN1, CDC42EP4, CDK5RAP3, CFL1, CIRBP, CKMT1A, CLTC, CNBP, CNN3, COG1, COMT, COPB2, COPS5, COTL1, CPD, CPSF6, CPT1A, CRIP2, CRTAP, CSE1L, CTNNB1, CTNND1, CTSD, CTTN, CUL4B, CYRIA, DBN1, DDX6, DDX60, DHPS, DHRS2, DNMT1, DPP3, DPYSL2, DSP, DSTN, DTD1, EEF1A2, EHD1, EHD2, EIF2B4, EIF3C, EIF4H, ENO1, EPHA2, EPHX1, EPPK1, ERBIN, ESRP2, EWSR1, F3, FASN, FBLN2, FBP1, FDXR, FHL1, FKBP4, FKBP5, FLII, FLNC, FMNL1, FNBP1, FSCN1, FYCO1, G6PD, GAN, GAPDH, GLG1, GLRX, GNE, GNL2, GNL3, GPD2, GPHRA, GPX1, GRB7, GRN, GSN, GSR, GSTP1, GTF3C4, GTPBP4, GUSB, H1-10, HEATR1, HEXA, HIBADH, HMGA1, HMGCS2, HPRT1, HSD17B10, HSP90AA1, HSPA1A, HSPA4, HSPA4L, HSPB1, HTATSF1, IARS1, ICAM1, IDH1, IDH2, IFIT1, IFIT3, IGF2BP2, IGFBP2, IMPDH2, INPP4B, IRF2BP2, ISG15, ISOC2, ISYNA1, ITGA2, ITGA6, ITGB4, JUP, KPNA4, KPNB1, KTN1, KYNU, LAP3, LCP1, LGALS3BP, LIG1, LLGL2, LNPEP, LRATD2, LRBA, LSS, MACF1, MAP1B, MCAM, MCCC2, METAP2, MSH2, MSN, MTCH2, MUC5AC, MUC5B, MVP, MYBBP1A, MYH14, MYO6, NAPA, NASP, NEDD4L, NHERF1, NNMT, NOC3L, NOL10, NPEPL1, NT5E, NUCB2, NUDC, NUDCD1, NUP93, OAS3, OGDH, OXCT1, PABPC4, PAIP1, PARP14, PAXX, PC, PCCB, PCMT1, PCSK1N, PCYOX1, PDCD11, PEG10, PFKL, PFKM, PFKP, PFN2, PGD, PHF5A, PLAA, PLAUR, PLOD1, PLS3, PNPO, POR, PPCS, PPL, PPP2R1B, PRDX3, PREX1, PRKDC, PRMT5, PRPF6, PSAT1, PSMC4, PSMD2, PXDN, PYCARD, PYGL, RAB11FIP5, RABL6, RAI14, RBM4, RNASET2, RPL12, RPL30, RRP12, RTN4, S100A16, SCARB2, SDSL, SEC16A, SELENBP1, SF3B2, SFN, SHTN1, SLC12A2, SLC16A3, SLC1A4, SLC25A13, SLC25A24, SLC27A3, SNCG, SND1, SORD, SPANXB1, SPTAN1, SPTBN1, SRP14, SRP72, SSBP1, STAT1, STIP1, STRAP, STS, TAF15, THBS1, TNS3, TOP1, TPD52L2, TPI1, TRIM28, TRIM47, TRIP10, TSNAX, TXN, UAP1, UBA1, UBAP2L, UNC45A, USP7, VAMP3, VAT1, VCP, VIM, YES1, ZC3H11A

Column: 41598_2019_53984_MOESM3_ESM.xlsx-Table_S2C-Unnamed_3
Caption: Most proteins exhibited the same regulation trend as their transcription changes (Supplementary Information Table **S2**)  Supplementary Table S2
Genes (262): ACBD3, ACOX3, ACSL1, ACTN1, ACY1, ADAM9, ADNP, AGRN, AHNAK, AK1, AKR1B1, ALDH16A1, ALDH6A1, ALDOA, ANXA1, ANXA11, AP1M2, ARHGAP1, ARPC2, ASS1, ATP2B1, ATP5F1A, ATP6AP2, AXL, BASP1, BDH1, BDH2, BLVRB, BTF3, BZW1, BZW2, CALML5, CALU, CAPG, CAPNS1, CAPZA2, CAT, CAVIN2, CCN1, CERT1, CKAP4, CKB, CKMT1A, CLTC, CLU, CNOT12, CNPY2, COMT, COTL1, CPT2, CRABP2, CRTAP, CTSD, CTTN, CYRIA, DBN1, DDX17, DDX6, DHPS, DHRS7, DKC1, DPP7, DPYSL2, DSP, DTD1, EEF1A1, EEF1A2, EHD1, EHD2, EIF3E, ENO1, ENO2, EPHA2, EPPK1, ERBB2, ERBIN, EWSR1, F3, FAM114A1, FHL1, FHOD1, FKBP5, FLNA, FLNB, FLNC, FMNL1, FNBP1, FSCN1, FYCO1, G6PD, GAA, GET3, GLRX, GLS, GNE, GNL3, GOLGB1, GPD1L, GRB2, GSR, GSTO1, GSTP1, GTPBP4, GYS1, HEATR1, HEXA, HIBCH, HK1, HMGA1, HMGB1, HOOK1, HOOK3, HPCAL1, HSP90B1, HSPA1A, HSPA4L, HTATSF1, ICAM1, IDH1, IDH2, IGF2BP2, IGF2R, INF2, INTS3, IPO7, ISYNA1, ITGA2, ITGA3, ITGA6, JPT1, KARS1, KPNA4, KPNA6, KYNU, LAMP2, LCP1, LDHB, LGALS3BP, LIG1, LMO7, LRBA, MACF1, MAP1B, MARCKSL1, MCAM, METAP2, MIF, MLPH, MME, MSN, MYBBP1A, MYH10, MYH14, MYH9, MYO6, NAGA, NAGK, NAPA, NCAPG, NHERF1, NIBAN1, NNMT, NOC3L, NOL10, NPEPL1, NQO1, NT5E, NUDCD1, OAS2, OXCT1, PABPC1, PACSIN2, PAK2, PCCB, PDCD11, PDCD5, PDLIM1, PDLIM5, PDXDC1, PFKL, PFN1, PHGDH, PKP3, PLAUR, PLS3, PML, PNPO, PPFIA1, PPFIBP2, PPP2R1B, PPP2R5A, PRDX4, PRMT5, PSAT1, PSMC4, PXDN, PYCARD, PYGL, PYM1, RAB11FIP5, RAB3D, RABGGTA, RAD21, RAI14, RCN2, RDX, RELA, RGS10, RIGI, RNF213, RNPEP, ROCK2, RPN1, RRP12, RTN4, S100A10, S100A14, S100A16, SCP2, SEC16A, SELENBP1, SH3BGRL, SHMT1, SHTN1, SLC12A2, SLC16A3, SLC1A4, SLC27A3, SLC4A2, SMARCC2, SMC2, SNX2, SPANXB1, SPTAN1, SPTBN1, STAT1, STIP1, STOM, SUPT16H, TACSTD2, THBS1, TKFC, TLN2, TM9SF2, TNC, TNS3, TOM1, TP53BP1, TRIP10, TRPS1, TUBB6, UAP1, UBR1, UBR4, VAMP3, VAT1, VIM, WDR1, WFS1, YES1, YWHAB, ZNF185

Column: 41598_2019_53984_MOESM3_ESM.xlsx-Table_S2D-Unnamed_3
Caption: Most proteins exhibited the same regulation trend as their transcription changes (Supplementary Information Table **S2**)  Supplementary Table S2
Genes (243): ABAT, ABCD1, ABCE1, ACAT1, ADAM9, ADRM1, AKR1B1, ALDH6A1, ALDOA, ANXA1, ANXA2, APMAP, APRT, ARHGDIB, ARHGEF2, ASPH, ASPSCR1, ASS1, ATP1A1, ATP2A3, ATP2B1, ATP5F1B, ATP6AP2, ATP6V1H, AXL, B2M, BAG3, BCLAF1, BDH1, BDH2, BLVRB, CALU, CAMK2D, CAPN1, CAVIN2, CBX3, CCN1, CD276, CHMP4A, CKAP4, CLTC, CLU, CNBP, CNN3, COG1, CPT1A, CRABP2, CRTAP, CTSD, CYB5R3, CYRIA, DBN1, DCXR, DDX6, DHCR24, DHPS, DHRS2, DHX15, DLAT, DNAJC10, DSP, EEF1A2, EHD1, EHD2, EIF2B4, ELAPOR1, EPB41L5, EPHA2, EPPK1, ERBIN, ESRP2, EVPL, EZR, F3, FAM114A1, FBP1, FHL1, FIS1, FKBP5, FLNC, FMNL1, FNBP1, FTO, FXR1, FYCO1, G6PD, GALE, GATA3, GLA, GLG1, GLRX, GNE, GNL2, GNL3, GPHRA, GSTP1, GTPBP4, GUSB, HACL2, HEATR1, HEATR6, HEXA, HK1, HLA-A, HMGA1, HNRNPR, HOOK1, HOOK3, HPCAL1, HSD17B12, HSP90AA1, HSP90B1, HSPA1A, HSPA4L, HSPB1, HUWE1, ICAM1, IDE, IDH1, IDH2, IFIT5, IGF2BP2, INPP4B, ITGA2, ITGA3, ITGA6, LAMP2, LCP1, LDHB, LGALS3, LIG1, LPP, LRATD2, LRRFIP1, LSS, LTA4H, MACF1, MAP1B, MCAM, MCCC2, MCM6, METAP2, MLPH, MSN, MTCH2, MUC1, MUC5B, MYH14, MYH9, MYO1D, MYO6, NACA, NCAPG, NCBP1, NHERF1, NIBAN1, NNMT, NOC3L, NOL10, NPEPL1, NUCKS1, NVL, P3H1, PAK2, PCYOX1, PDLIM5, PEG10, PFKL, PKP3, PLAUR, PLIN3, PLS3, PNPO, POR, PPIB, PPP2R1B, PRKACA, PRMT6, PSAT1, PSMD2, PXDN, PYCARD, RAB11FIP5, RAB3D, RAD21, RAI14, RANBP2, RBM39, RCN1, RFC2, RGS10, RHOT2, RPS2, RTN4, S100A11, SCARB2, SEC16A, SFN, SHMT1, SHTN1, SLC16A3, SLC25A24, SMARCC2, SMC2, SNX2, SPANXB1, SPR, SPTAN1, SPTBN1, SRR, SSRP1, STARD10, STAT1, STOM, SVIL, TANC2, TARS1, TJP2, TKFC, TMED9, TMEM205, TMEM33, TNS3, TOP2B, TOR1AIP2, TRIM28, TRIP10, TSLIG3A, TSPYL5, TUBA4A, TWF2, UAP1, UAP1L1, UBA3, UBR4, UGDH, USO1, VAT1, VAV2, VCL, VIM, WDR1, YWHAG

Column: 41598_2019_53984_MOESM3_ESM.xlsx-Table_S2E-Unnamed_3
Caption: Most proteins exhibited the same regulation trend as their transcription changes (Supplementary Information Table **S2**)  Supplementary Table S2
Genes (210): ABCD1, ABCE1, ABHD10, ACADVL, ACAT1, ACOX3, ACTN1, AHNAK2, AHSA1, AK1, AKAP12, AKR1B1, ALDH3A2, ANXA2, APEX1, ARHGDIB, ARHGEF2, ARL1, ARL6IP5, ARPC2, ATP1A1, ATP6V0D1, ATP6V1A, AXL, BAG3, BDH2, BLVRA, BLVRB, BPNT1, BZW1, CBX3, CCDC6, CCN1, CD2BP2, CDC42EP4, CDH2, CLU, CNOT12, CNPY2, COL6A1, COMT, CRAT, CSPG4, CTSD, CTSZ, DHX36, DLST, DNMT1, DPYSL2, DPYSL3, DRG1, DSP, EEF1A1, EFHD2, EHD1, EIF2B4, ENO1, ENO2, EPHA2, ERBIN, F3, FAM120A, FHL1, FKBP5, FLNA, FLNC, FUBP3, FYCO1, GAA, GAPVD1, GCN1, GET3, GLG1, GMFB, GNA11, GNE, GNL2, GNL3, GSN, GSTP1, GTPBP4, HDLBP, HEATR1, HEXA, HEXB, HIBADH, HIBCH, HKDC1, HLA-A, HMGA1, HPRT1, HSD17B4, HSP90AA1, HSP90AB1, HSP90B1, HSPA4, HSPA4L, HSPB1, HTATSF1, HUWE1, ICAM1, IPO4, ITGA6, KPNA3, KPNB1, KTN1, KYNU, LAMB1, LCP1, LMNA, LRBA, LRP1, LRPAP1, LSS, MAP1A, MCAM, METAP2, MRC2, MVP, MX1, MYLK, MYO1D, NASP, NCAPG, NCBP1, NEFL, NES, NIT2, NOC3L, NOL10, NPLOC4, NUDCD1, OGFR, OPTN, PARP4, PC, PCCB, PDCD11, PDE1C, PDLIM5, PDS5A, PDS5B, PEG10, PEX11B, PGM3, PLAT, PLAUR, PLEKHO2, PLS3, PML, PPP2R1B, PRDX2, PRMT5, PSAP, PTK2, PTMA, PXN, QPRT, RAB11FIP5, RABGGTA, RAD21, RAI14, RCN2, RFC2, RIDA, RRM1, S100A10, SART3, SDSL, SEC63, SH3GLB2, SH3KBP1, SLC12A2, SMC2, SOD1, SPANXB1, SPARC, SPTLC2, SRP14, SRR, SSRP1, STAT1, SUPT16H, TAGLN2, TJP2, TMED10, TMEM33, TMOD1, TOP1, TP53BP1, TRIM28, TRIP10, TRIP6, TSN, TUBA1A, TUBA1B, TUBA1C, TUBA3C, UAP1L1, UBE2L3, UCHL1, UTRN, VASP, VAT1, VPS13C, VPS26A, VPS35, WDR1, WFS1, ZNF185
